Paper: PMC7041199 (part 2 of 3)
Source: Rummagene, which extracts columns of genes from supplementary tables. Genes are given as human symbols even where the study used another organism, and not in the table's order.

Column: 12974_2020_1745_MOESM2_ESM.xlsx-hsa-miR-369-3p-Gene_ID
Caption: Additional file 2
Genes (1228): YIPF4, UQCRB, ETS2, DCAF4L1, FER, DUSP19, NEUROG2, USP18, ACSL4, PPP1CB, CNTNAP3B, MITD1, CD99L2, DPP4, SPRYD7, SKIL, RFK, RNASE4, SMIM14, MBNL3, FAF2, SOX2, ZKSCAN8, GABRB3, TCF7L2, B3GAT2, ZNF556, SSX2IP, ELP4, APOBEC1, SUMF2, TSC22D2, NIPBL, SASH1, EPAS1, ATG2A, KLB, CD2AP, HOOK3, ZNF595, NT5C2, BTN2A2, KRTAP7-1, MAPK10, PARL, ZBTB34, CDC73, TMTC2, CREG1, FAT4, PAQR5, NCBP3, OPA1, ETS1, NRXN1, BNC2, ZNF207, IRF2BP2, ZNF681, VASH2, DDX52, LMNTD1, WDPCP, ZNF81, TANC1, NFIL3, PABPC3, KCNJ3, RBM45, ACSS3, NUDT4, EIF2AK1, THUMPD2, OLR1, ARHGAP6, SEC63, TAGAP, TPMT, PTPN5, TATDN3, OR2T33, ZNF277, SLK, EIF2AK4, PROM2, SLC16A7, SLC30A1, PRKAA2, MGAT4D, TNFAIP6, ZEB2, SERPINB10, PPP2R5D, SLC25A5, ADAMTS3, OLFM3, DNAJB9, SNCA, SYNJ2BP, C2orf69, MGAT3, HAPLN1, IFT70B, SLC6A1, SPPL2A, WDR20, SNAP91, CAPZA2, GIT2, KLRD1, POLR2M, INHBB, STX11, MEX3B, CDPF1, IFT172, ITGAV, GPSM2, TTC8, VCPKMT, PPP6C, SC5D, MTAP, RAB30, IMMP2L, NFIB, NOAZFP, ALKAL2, RGS13, BNIP2, ANO6, CNKSR3, MAPRE1, F2RL1, WDR3, CCDC34, NR2F2, ABRA, ARPC5, SCYL2, THSD7A, CDH26, DDX25, NCOA7, CRTAP, CBL, TLR3, PDE11A, DAZ4, TULP4, HERC4, MAT2B, AFF1, SLC6A15, GTPBP10, CFAP97, CD164, DOCK7, NT5DC1, INO80D, COL11A1, SLC35A3, TTBK2, C21orf91, KDR, MTR, PCMTD2, MSH2, AKAP6, TENM1, LGALSL, ZNF415, MSANTD4, NOVA1, LTV1, SNX10, PGGT1B, FOXO1, SPRTN, TTC33, PUS7L, STARD3NL, FGF18, PLEKHA3, MYO5A, ONECUT2, COG6, ZNF236, HNRNPD, NCK1, OR4K2, HTR2C, CCNG2, DNAJC3, PCDHA4, KCNMB3, DTWD1, SLC25A27, ARHGAP5, RPF2, EYA4, ACP3, SOX30, SCAF11, RC3H1, HYKK, ARL5A, SLC16A4, TMEM65, AK4, BRIP1, NCOA2, LIMK1, SIAH3, MAL2, TRIM23, ARL6IP5, NCAM2, RREB1, KCNQ3, OR10Z1, PHACTR3, SETD2, OPRM1, FBXO30, MMP16, TBCK, SYNCRIP, DAPP1, MTX3, PLPPR4, ZCCHC13, FAM135A, NUDT21, RRM1, TTC9C, ZNF568, PRLHR, RALGAPB, ZNF891, EDRF1, NANP, VWC2L, FBXO21, SULF1, GREM1, HEBP2, LTBP1, KLK7, EML1, MMP10, SIKE1, RNF2, MALT1, WDR72, GNG7, TOR1AIP1, SRPK2, FGFR2, CXADR, LRIG2, ZNF420, TNRC6B, DNAAF4, PIGK, EFNA5, LETMD1, CACNA1C, YWHAE, VAV3, ZNF281, RASSF5, SOS2, STARD4, SYNJ1, HOMER1, PRDM11, S100Z, TBC1D31, ZFP37, NKTR, IREB2, NYAP2, EIF2S2, BUB3, DSG3, CHIC2, HIPK3, SPAG6, EPB41L3, RANBP9, EGR2, PCLO, PIK3C3, VDR, ZNF585A, ARMCX4, MARCHF5, GRID2, SELENOI, GLRA3, USP15, BLOC1S6, CREB3L2, SIN3A, APOOL, GATA6, MED12L, MLLT3, RGS5, PPP2R2C, ABCC9, DMAC1, CPEB3, PTCH1, PLPBP, PIGH, TSLIG2, ATG4C, HHIP, PRRX1, ERI1, CHSY1, SNAPC1, SPDYE5, CHST9, GRAMD1A, PLEKHA8, ZNF621, CUX1, NKD1, RFPL2, ZNF534, RANBP6, XKR8, SLC45A4, KLHL28, MRPS23, BMPR1B, DSN1, TLX3, DLG3, ATP6V1C1, TIFA, UGT8, FBXL5, OR2M3, ATXN1, ARID2, CLK4, EIF2S3, SKI, AMFR, SEC23A, FNBP4, ANKRD34B, FCRL5, CGRRF1, USP53, PCDHA10, ADCY9, GJC1, SEL1L, IPMK, LDHA, ODF2L, ZBTB38, C3orf85, OR4S2, RASAL2, ARFGEF3, KCNA1, STK4, RAC1, CCDC186, UCHL3, C1orf174, PREPL, PDE1C, AK7, PLCL1, XKR5, SETDB1, FOXG1, FCAMR, SPAM1, PIGN, MYO5B, STK38L, EIF4E2, ZNF550, CLU, BMPR2, CLEC7A, MPPED2, SRP68, ANKRD44, RBM7, NADK2, ESYT2, RALGAPA1, ZNF181, GRIA1, ATXN7L3B, NDUFS1, REL, TMTC3, LMAN1, DCUN1D4, HHAT, RAPH1, ESRP1, ZMAT3, TMEM42, MCF2L2, ST8SIA4, PTPRG, ZNF662, MBTPS2, DNAJC10, SERTAD1, CEP20, PGAP1, TXK, ZC2HC1A, NCOA4, OR7C1, IFNA6, HEY2, PRODH2, TMEM260, ZDHHC21, BPY2, SLC35F5, DLG1, SLC35F1, FMO2, ZC3H13, TCP11L2, MC4R, MPHOSPH6, GPALPP1, ZNF326, UTY, PHF20, SNX6, DPY19L4, DNAL1, ZNF423, ALDH1A3, MINDY2, PMS1, DGKG, PRR27, PSMF1, GOLGA8N, TRIM2, SUMF1, HAUS4, ARL2BP, STXBP4, PGM2L1, FBXL20, UBR1, P2RX7, SLC6A11, SCN1A, RRM2B, ULBP1, TYW5, ANKRA2, GPRASP3, NOD1, TFAP2A, PASK, FMN1, ANKRD7, LYZ, TGFA, SOWAHC, RBM11, GTF2F2, GREM2, DYRK2, WDFY1, LEPROTL1, HIF3A, ZNF770, PDPK1, PLAGL2, CSMD2, IL17C, ZNF571, ME1, KRT4, INTS6, WDR47, CPOX, ANOS1, CDH8, STMN2, CCDC169, VEZT, PRKG2, YOD1, PHC3, RASGRF2, CAP2, DPPA4, GNRHR, FAM199X, MBOAT2, UBE4B, EXOC6B, ANKRD13C, KBTBD3, GPM6A, HAO1, NOL11, POLI, GADD45A, NOTCH2NLA, PLN, ZSWIM6, HES1, RBSN, GMFB, SLC1A2, UTP25, CCNE2, OR2J3, NUS1, CEBPA, RFPL1, MBD2, MZT1, WSB1, XKR9, EVC, ZNF395, LCOR, PALLD, MGAT4A, FBXO45, RNF8, AIDA, ZFYVE26, IKZF2, PCDHA5, TAP2, IDI1, PPM1B, LIN7A, PTPN14, RUBCNL, EXOSC6, SOX15, VPS13C, ST3GAL6, NDUFA1, ADIPOQ, COL5A2, CARD6, SEC22A, NCAPG, MPLKIP, SLC25A30, MRRF, LLPH, SDCBP, ZPR1, USP12, ZDHHC17, KNTC1, TLE4, LIFR, RBM48, PPARD, KCNU1, CNTNAP3, LRRTM2, MSI2, DIRAS2, LNX1, SLC30A5, CSMD3, CARD11, SLC16A1, TRIO, ZSCAN25, ANTXR2, MS4A7, ASCC1, SNTB1, ARHGEF9, EDAR, STOML1, MBNL2, FAM120A, RNF141, POU6F2, COQ10B, MAP3K7, MED13L, CFL2, ALDH1A2, BICD2, TRHDE, GAPT, FGF13, RIMOC1, LARP1, MSL2, SLC9A2, ADH5, GLRX5, RAP1B, ARHGAP28, WDR89, OPA3, DAZ3, UBIAD1, RHOJ, POLK, TMEM165, PPP4R2, FBXO48, ABCD3, TLN2, BHMT, UBE2V2, PRR18, NKAPD1, ZNF480, RFFL, PATE4, SLC41A2, BMS1, PCDH15, DPH6, LYRM4, CDK19, ZFPM2, FUT4, SPRED1, CDCA4, FBXO22, WDR44, ETV1, PCDH10, SKA3, GUCY1A1, ANXA4, PDZD8, GOLPH3, STOM, CADPS2, PCDHB15, C2orf15, MCUR1, EXOSC3, HELLS, ZNF431, KPNA4, TRIM59, GPR84, ZNF217, CHD7, VIPR1, PRKN, MON2, C5orf24, DRP2, LIAS, SCFD1, MPPE1, PTBP1, CEP57, THAP5, SERPINH1, DNAJC12, CCDC93, GFRA2, PRAMEF18, TMF1, SOS1, CFAP418, DYRK1A, SCN8A, ZNF280D, RNF217, POP1, PSMA1, CILK1, KIAA1143, CDH19, MPP7, CDKL2, MCMBP, GABRG2, RORA, RABGAP1L, YAF2, LIN28B, ATP8A1, FDXACB1, CADM2, TOM1L1, DOK6, BPY2C, KDSR, ARHGEF10, AGO2, ZNF140, TET2, ATP11C, ZDHHC9, CTAGE1, PELI1, ACSL1, TRPM8, TJP1, PCDHGA6, CALU, TAOK1, OR10AG1, EIF4G3, YTHDF1, ENPP3, SPARCL1, CYBB, LUZP2, FAM161A, CYLD, KSR2, COG7, GALK2, OTULIN, TFAM, FAM217B, PCDHB11, TNFRSF19, RBM26, RTKN2, SERPINB13, FAM171B, SLC4A10, WWC2, PPP1R12A, FAM107B, RBPJ, KRT85, GATAD2B, RIMKLB, FPGT, HS3ST5, C11orf58, NEDD4L, TRAPPC8, REEP1, PRDM5, RBKS, DR1, HCN1, ZNF346, CDC20B, RASSF8, RPRD1A, ST3GAL5, TGS1, EMCN, GKN2, PSMD12, SPCS3, CDKL5, CECR2, TXLNG, ABCE1, NTNG1, DZIP1, STPG1, ZNF383, ZNF521, HEG1, FNIP1, CACUL1, PPM1A, N4BP2, LYST, PAPPA2, PRDM1, LSAMP, SUGT1, TSPAN13, DAZ2, PDP1, PTK2, HNRNPA3, EXOC5, SYNGR2, GK5, ZNRF2, FBXL3, RAB21, PLAA, ZMYND8, CAMLG, SATB1, DIS3, SEPTIN7, C2CD4A, PI15, MBTD1, IFT81, ARHGEF26, LTO1, TMEM215, FNDC3A, HAPSTR1, PALS2, LPP, GPR180, PTEN, PMP2, CNOT2, EXOC1, SCOC, SAMD8, HOOK1, TP53BP1, RAB18, RRP15, IRS1, TAMM41, SFXN1, LONRF2, STOX2, CASK, CELF2, CDV3, ZBTB49, GRIA4, RAB31, TUT4, HOATZ, RAB20, LRRC40, NDNF, BCL2L11, SEMA3A, CRYBG3, HS3ST3A1, TMEM200C, SMAD6, NUAK1, NBR1, TIA1, LANCL3, USP45, PAX6, DDX19A, VPS4B, HNRNPUL2, ARL6IP1, CTBS, LIG3, SLC22A15, RNF169, MRPS6, UVRAG, KCNE2, CLNS1A, NDUFB5, DDX21, GALC, DST, ESM1, CCDC198, MDFIC, RO60, FNIP2, METTL8, GSK3B, TUSC1, NCBP2L, RECK, PDSS2, UBA6, SLC25A36, PPP2R2B, USP30, DDHD2, NCKAP1, SNX29, RICTOR, SMCO1, ATP6V0A4, KIN, CNR1, ENPP5, DENND4C, SHROOM1, TMOD2, SRSF10, CDK15, ZBTB20, RBM25, MAP3K2, MOB1A, TC2N, SNTB2, TECRL, HOXD8, ZNF577, C4orf46, ELOVL6, N4BP2L2, PLPP3, KYNU, PLPP1, UBE2E2, ARHGAP29, MACO1, NAP1L1, MCTP2, AFF3, TECPR2, NALF1, NPY1R, LRIF1, FRK, PHLDB2, CNTN3, MACC1, COL6A5, C11orf65, HSD17B6, TIGD4, HLTF, FAM177A1, NABP1, MYOZ3, XIAP, MECP2, ZNF674, BPY2B, NEUROD1, SMAD5, SYT4, ZNF99, SERTM1, KCNV1, GABRA2, VSIG10, YTHDF3, RAB4A, PDE8B, NDC1, HDAC9, SPTSSB, GUCY1A2, GPX7, NAA16, NWD2, PAQR3, PAPOLA, GNPTAB, HPS5, ADAMTS6, SNTG1, OTOR, RNF215, OTX1, LRRC58, SEZ6, MAP9, SLC6A5, BRCA2, PKNOX1, TAF1, AGO3, TMEM170B, NSD2, NPTX1, FAM184B, RPRD2, CNP, EPHA5, MMD, ZNF333, FEZF1, TMEM161B, PNO1, DCK, AGGF1, SLITRK5, EPM2AIP1, TRPS1, KDM7A, PPP1R8, MKKS, TCF12, TBC1D15, ANKRD49, SLC68A1, HSD17B13, NOG, SPOPL, ELMOD1, CDKL4, NCOA1, PNRC1, MS4A6A, ALMS1, CEP290, MCCC2, RNF157, SPAG7, CLYBL, PTPN21, MRO, RPL23, PTGER3, MINAR2, KLHL9, IL7R, LOX, COG5, OXR1, VLDLR, PPP1R9A, DNAJC2, HSPA13, NOPCHAP1, SLC8A1, RPGRIP1L, FGF7, POU5F2, IFNG, FLT3, CLDN17, CXCL8, TMEM87B, ATRX, MYLK4, ADCYAP1, ZBTB5, CNBP, DNAJC6, FOXN2, IRAK1BP1, KIAA0586, SULT4A1, FAM162A, TTC39B, ZNF850, PDCD2, SCAI, ST8SIA2, KCTD20, MSR1, PTAR1, SMC6, LRRC49, CD274, PKP4, PPIP5K2, ZMYND11, HAL, ZNF566, FUS, NFRKB, IFT56, DAZ1, PPARGC1B, PAPOLG, AGL, MORN3, CMIP, TMEM33, ING1, PPP1CC, ALG6, ARL15, DCN, PLPP5, BLTP3B, ZNF697, SPPL3, IKBKB, SMIM13, PDE10A, FAM13C, SPOCK3, ZNF730, SETD3, SUCNR1, PRRC1, KBTBD7, SYT14, SERTM2, LMBRD2, RIF1, DMRTA1, SNRPD1, ZNF496, PCBP2, VWC2, GPRIN3, PPM1K, SYTL5, SETX, WNT16, CPM, RBM27, GFOD1, TRAK1, ACSL6, CHN1, SON, RFX4, AHR, FZD3, NCOA6, MBP, ADAM9, ABCA1, NETO1, SNRPF, CDH2, CPED1, PRSS35, PRTG, NUDT11, TMEM182, NOTCH2, FLRT2, SMAD9, BRAF, ZBED6, STAM2, DCAF10, MCM6, FTO, SMARCA1, ZNF709, ADORA3, ADAM10, CYP2C19, ERI2, CNOT9, NTPCR, ADRA1A, ISCA1, DSC1, GPR155, CSRNP3, SMNDC1, KDM4C, FSD1L, IDE, SLC22A5, ANKUB1, LRRTM3, EVA1A, NKX1-2, PLA2R1, ZBTB25, FGF9, CCDC177, KCMF1, FANCD2, LAS1L, PRPSAP1, SNX19, COA8, TPR, SNX18, CLDND1, TBX18, VPS13A, USP8, ARHGEF7, PIGM, AP3M1, FAM8A1, TAB3, CEBPG, NEUROD6, ACTR3, ZNF493, RAD51B, FILIP1, CRK, DISC1, OR5AN1, CPXCR1, LIMA1, STXBP5, ETNK1, NUP43, MGAT4C, ADGRA2, NR5A2, ARHGAP32, AK2, TMED3, MAP4K4, BOLL, CCDC90B, CAPS2, VSTM2A, C9orf72, PHIP, ZDHHC23, VEPH1, ZC3H14, SLITRK1, CFAP97D1, ADAMTS19, TBL2, CREBRF, EID2B, POU2F1, PSMG1, SEC22B, NF1, GNAI3

Column: 12974_2020_1745_MOESM2_ESM.xlsx-hsa-miR-369-3p-Symbol
Caption: Additional file 2
Genes (1226): FMO2, ANKRD34B, KBTBD7, KDR, PAQR5, ACP3, PPM1A, PPP4R2, MPLKIP, IREB2, NAA16, ACSL4, CLYBL, FUS, HYKK, LETMD1, NR2F2, NCAPG, ACSL1, XKR9, ARHGAP5, SLC9A2, TNFRSF19, FAM107B, TGFA, PLEKHA3, MAP4K4, CHN2, SIN3A, FUT4, FBXO48, ARL2BP, ZDHHC23, TGS1, MMD, TATDN3, TRAK1, C11orf65, C9orf72, FBXO22, SMC6, MALT1, FAM217B, STXBP4, RALGAPB, CLDND1, TPMT, ARID2, OPA1, HOATZ, PRR27, RNF217, SEC22B, DOK6, CDC73, IKZF2, SLC35F1, GTPBP10, DCAF10, TMF1, TIA1, RORA, NOL11, PLPBP, MITD1, IRAK1BP1, SNX18, CDCA4, KCNMB3, PLPP3, AKAP6, RNF169, PASK, PHLDB2, AIDA, FAM199X, TENM1, TXK, MC4R, ELMOD1, DNAJB9, FSD1L, PAPOLG, ITGAV, HCN1, KCNQ3, GPSM2, ANKRD7, CEP290, MGAT4C, RAB30, CSRNP3, VWC2L, ABRA, FAF2, CLNS1A, PDE1C, XIAP, NKX1-2, KNTC1, SEL1L, BMPR2, KDSR, LIFR, ADRA1A, PLPP5, IFT56, USP45, SPCS3, MRRF, KDM7A, PTEN, PSMD12, C5orf24, IDI1, PPP1R8, PALLD, HAUS4, EIF4G3, RBSN, NALF1, MED12L, ABCA1, FBXL20, TMTC3, COQ10B, CCDC93, FNIP1, GABRG2, SYNGR2, GKN2, MSANTD4, UBE2V2, CDK19, HTR2C, ADAMTS6, CEP57, CNBP, ST3GAL6, ZNF480, ANKRD49, ARHGAP6, RECK, LTV1, FGF9, ATP6V0A4, ZNF395, DYRK2, ADCY9, OLR1, CAPZA2, EVC, ZNF280D, SLC25A36, ZNF770, SLC16A7, PRAMEF18, HSD17B13, PCDH10, WDFY1, CADM2, VPS13C, PIGH, OR10AC1, NUP43, THUMPD2, C2CD4A, CD164, YIPF4, GUCY1A1, PPARGC1B, CCDC198, ZNF415, MORN3, CALU, TUSC1, SPRTN, ZNF891, THAP5, APOBEC1, SPOPL, GPX7, MCF2L2, PKNOX1, HEG1, SAMD8, SATB1, DSN1, ZFPM2, RAB18, SLC45A4, F2RL1, PLPP1, ARL5A, USP30, HERC4, FBXO45, ULBP1, PPP1R9A, PKP4, PRRC1, C1orf174, TMED3, ATXN1, RANBP9, RGS13, TBC1D31, PLCL1, RNF157, FMN1, PAX6, PPP2R2B, CACNA1C, HAPSTR1, AHR, RBM45, GPALPP1, CCDC169, PDCD2, DENND4C, CAP2, TMTC2, EXOC1, SEMA3A, RPGRIP1L, SETD2, NTPCR, EYA4, PDZD8, ACSS3, PIGM, VWC2, ZNF534, EIF2S2, TRIO, UQCRB, SLITRK1, MTR, RIMKLB, CDKL4, MGAT3, KCMF1, SOX2, ADH5, POLR2M, SPAG7, DDHD2, NCOA7, PRKG2, TMEM200C, ANO6, ZMAT3, IRS1, ZBTB38, BMPR1B, CCNG2, ZNF621, ELOVL6, PTCH1, ARPC5, NUS1, AGO2, RAB4A, GNAI3, MRPS23, PHACTR3, PCDHB15, PPP1CB, CD99L2, CEBPA, ZNF681, ZNF140, IDE, FGFR2, SLC25A27, RAB20, NKD1, DDX25, DR1, MCTP2, SOX15, CHIC2, CHST9, NCBP3, HAO1, SLC35F5, ST8SIA4, WDR89, SMIM14, ATG4C, PIGN, MED13L, XKR8, CFL2, VSIG10, DDX52, ZNF577, DCK, GABRB3, RFFL, SFXN1, GNRHR, LCOR, POU6F2, BUB3, CNTNAP3B, NEUROD1, CD2AP, PTGER3, COG6, RGS5, NAP1L1, OR10Z1, GABRA2, FLRT2, SETDB1, NKTR, TRPS1, SPARCL1, TXLNG, ISCA1, MACC1, HHAT, TMEM42, PRODH2, GATAD2B, SLC22A5, MPPED2, IFNA6, TMEM87B, BRIP1, TSPAN13, ZNF236, MAP3K7, ARHGAP28, PPP1R12A, BICD2, SNAP91, TTBK2, PNO1, PAPOLA, LRRTM2, MZT1, SMAD5, ATG2A, LRIF1, LDHA, NANP, SCAI, BPY2B, RUBCNL, ZNF697, SPPL3, EDRF1, ENPP3, CCDC177, INO80D, ARHGEF10, RPRD1A, TCF12, POU2F1, RBM7, ZNRF2, CD274, CDKL2, ZNF326, HOOK3, SPRYD7, ERI1, LNX1, PDE10A, CFAP97D1, PTBP1, OR2J3, DST, HLTF, CRK, PPIP5K2, IFT81, INTS6, VASH2, EPAS1, PMS1, SIKE1, ESRP1, USP15, NCOA1, SUMF1, PDE8B, SERPINB13, GPM6A, SYNJ1, AK2, PGGT1B, FER, CNOT9, NR5A2, IFNG, C4orf46, SLC1A2, FGF18, C3orf85, ZCCHC13, SLC30A1, NEDD4L, TJP1, SULT4A1, GPRASP3, DUSP19, SNTB2, RFPL1, SCAF11, MPPE1, PPP6C, BLTP3B, TRIM23, ERI2, FILIP1, NDUFB5, NSD2, MBNL2, MCUR1, TRHDE, VLDLR, STAM2, VPS4B, MOB1A, COL6A5, FAM177A1, GRIA1, BPY2, NDUFS1, SETX, PRDM1, ZEB2, STARD4, ALG6, SYT14, FNDC3A, STOX2, DNAJC6, CSMD3, DNAJC2, GALC, CNP, FBXO30, PRTG, CRYBG3, SLC25A30, GRIA4, ATRX, ZNF281, EFNA5, MBTD1, KCNJ3, FOXG1, IPMK, IFT172, NBR1, GOLPH3, SHROOM1, CPED1, VEPH1, FAM184B, PPP2R2C, VDR, STARD3NL, TPR, UBE4B, ARHGEF26, LIN28B, NCAM2, SMAD9, KIAA1143, ALKAL2, SKI, RICTOR, ADAMTS3, SERTM1, HIF3A, MS4A7, EXOSC6, P2RX7, ARHGAP32, RFX4, GRAMD1A, RREB1, VIPR1, PHF20, CXADR, FAT4, CACUL1, ST3GAL5, IL7R, TC2N, AFF1, BPY2C, N4BP2L2, TTC8, ZMYND8, ABCD3, MAP9, SELENOI, TIGD4, GADD45A, MSR1, PCDHA4, GJC1, LARP1, ARFGEF3, SMNDC1, ETV1, TOR1AIP1, PLAGL2, GTF2F2, KIN, KLK7, ALMS1, TECPR2, ANKUB1, PPP2R5D, RRM1, PABPC3, VSTM2A, SEC22A, PLEKHA8, ARL6IP5, SPDYE5, AK4, ABCE1, LYRM4, MTAP, AMFR, MPP7, PSMA1, KLHL9, TANC1, LRRC58, NADK2, PRSS35, MRO, LIAS, SYT4, SOX30, AFF3, PI15, CDH19, PSMG1, TP53BP1, ZNF207, IKBKB, ANKRA2, LIMK1, HOXD8, FAM135A, DZIP1, LRIG2, POU5F2, NRXN1, EPM2AIP1, EIF4E2, TECRL, NOAZFP, UBR1, SMIM13, NOD1, OR5AN1, VEZT, LPP, VPS13A, PARL, ZNF709, TMOD2, SLC16A1, ESYT2, SNX29, PDPK1, ODF2L, BMS1, ZBTB34, TAB3, SKIL, MBNL3, GLRA3, MSI2, PCLO, GFRA2, C21orf91, FGF13, CNKSR3, OR10AG1, TTC9C, TAOK1, KBTBD3, ANTXR2, MAT2B, ARMCX4, RTKN2, SLC35A3, YWHAE, ARHGEF9, MS4A6A, TMEM260, AP3M1, MSH2, EPB41L3, MMP16, CDH8, FAM8A1, RNASE4, TET2, PCDHB11, RALGAPA1, C2orf69, NFIL3, ONECUT2, PRPSAP1, RASSF5, CAPS2, PRRX1, FOXN2, UTY, SLC16A4, OR4Q2, NT5C2, CNTNAP3, KRTAP7-1, CEBPG, MDFIC, OR2M3, PCBP2, FOXO1, IL17C, PCDHA10, SOS2, TBL2, UGT8, LIN7A, STOM, LLPH, RASSF8, ZNF585A, MBTPS2, HSPA13, RAC1, SRPK2, SDCBP, GFOD1, CTBS, ZSWIM6, XKR5, C2orf15, PATE4, STXBP5, FBXL3, OLFM3, FAM171B, DAZ2, DSG3, ALDH1A2, ZC2HC1A, LMBRD2, CPOX, SPTSSB, ATP8A1, COA8, PRKN, IRF2BP2, CLU, DSC1, OTULIN, HNRNPUL2, ZC3H13, DIRAS2, KPNA4, NEUROG2, SCN8A, GNG7, PPM1B, CLK4, NOTCH2, CCDC90B, CDC20B, ADGRA2, ZDHHC17, BLOC1S6, ADIPOQ, FTO, OXR1, CPM, HPS5, RIF1, MKKS, PSMF1, EIF2AK4, SASH1, ZBTB20, ZNF556, LMAN1, FZD3, THSD7A, WDR47, NFIB, CREG1, KCNA1, SLC8A1, WWC2, RO60, KCTD20, RFK, KLRD1, PLA2R1, ZNF496, MGAT4D, BRCA2, LGALSL, ZMYND11, SCFD1, NETO1, STK38L, TMEM170B, TUT4, HELLS, INHBB, PTPN21, TRIM2, ANKRD44, CLDN17, FBXO21, SYTL5, MAP3K2, ARL15, SNAPC1, B3GAT2, LYZ, ZBTB25, NCBP2L, SMARCA1, ZDHHC21, SERTM2, BRAF, DNAL1, LTO1, MECP2, SNCA, CFAP418, PCDHA5, CASK, SNX19, BHMT, RBKS, SNRPD1, NDUFA1, SYNJ2BP, CPXCR1, APOOL, RAPH1, PRDM5, SERPINB10, SNX10, SSX2IP, CCDC186, RPRD2, TAP2, SPAG6, PPP1CC, DCUN1D4, PHC3, RNF2, FNBP4, GOLGA8N, CUX1, PHIP, CECR2, MCCC2, CBL, CYBB, DAZ3, PPM1K, ZDHHC9, GUCY1A2, GAPT, TLR3, KIAA0586, LONRF2, STPG1, SRP68, SMCO1, GPR180, TMEM165, LYST, RAB21, MYO5A, GLRX5, SNTB1, SCOC, ZPR1, PGAP1, PRLHR, CARD6, EVA1A, TMEM33, EIF2S3, NDNF, CADPS2, CRTAP, ATP11C, MCMBP, GIT2, LMNTD1, GRID2, ZNF346, MAPRE1, UBIAD1, ADCYAP1, VCPKMT, COL5A2, CARD11, SNRPF, USP53, LOX, RBM11, SEC63, TMEM161B, CCDC34, TLX3, LRRTM3, STMN2, SON, UTP25, GPR84, DGKG, ZNF420, SNX6, DDX19A, LRRC40, OR4S2, MRPS6, PUS7L, FGF7, TFAM, RPL23, GALK2, EML1, RPF2, ZFYVE26, ATXN7L3B, DISC1, TFAP2A, MBD2, SLC41A2, MACO1, PAPPA2, CCNE2, PTAR1, SEC23A, FPGT, USP8, CDV3, ZNF99, NUAK1, PLN, NABP1, SPOCK3, NIPBL, SPPL2A, SERTAD1, FAM120A, PTPRG, ADAM10, KCNE2, NYAP2, CDK15, TCP11L2, SERPINH1, ELP4, RAB31, FEZF1, IMMP2L, MBP, TRPM8, ADAMTS19, OTOR, ZNF431, TTC39B, TYW5, OR7C1, NCK1, KCNV1, PRKAA2, NOPCHAP1, PREPL, CTAGE1, SYNCRIP, RASAL2, KSR2, TCF7L2, GREM1, DOCK7, ZBED6, LANCL3, LIG3, GATA6, USP18, STX11, NFRKB, PAQR3, NDC1, ZNF674, PNRC1, RNF141, STK4, HEBP2, DMAC1, NKAPD1, PDE11A, UVRAG, TNFAIP6, CREBRF, ST8SIA2, HES1, CHD7, FBXL5, LTBP1, SCYL2, SPRED1, DIS3, WSB1, NUDT4, SKA3, WDR20, GPRIN3, PMP2, RBM26, TTC33, SUCNR1, WDR44, NF1, KRT4, ZBTB49, ACTR3, OR4K2, ADAM9, NPTX1, NEUROD6, TMEM215, ING1, UBE2E2, PRDM11, MCM6, TLE4, ZNF181, ZFP37, SLC6A5, PIGK, MYLK4, PGM2L1, COG5, PPARD, CHSY1, CELF2, EPHA5, CILK1, POLI, TULP4, NCOA4, MYO5B, NOG, FAM13C, LUZP2, CEP20, HSD17B6, SOWAHC, HOOK1, REL, GK5, DPPA4, YOD1, AGGF1, SLC25A5, OPA3, ALDH1A3, MBOAT2, DLG1, RAD51B, LEPROTL1, TSC22D2, CDPF1, PROM2, ETNK1, TRIM59, HHIP, AGO3, GNPTAB, ZNF595, DPH6, CAMLG, ZNF566, MINDY2, SETD3, CYLD, PDSS2, CLEC7A, ZNF662, EGR2, HOMER1, SLC22A15, SLC6A15, CMIP, CFAP97, NUDT11, TAMM41, SLK, DNAJC3, DDX21, AGL, MGAT4A, TAGAP, UCHL3, DYRK1A, HNRNPA3, DPP4, PRR18, SLC6A1, RRM2B, DTWD1, PTPN14, OPRM1, KLHL28, FLT3, NCKAP1, SPAM1, METTL8, HNRNPD, TLN2, N4BP2, VAV3, DAZ1, ZNF383, CREB3L2, MPHOSPH6, BNC2, ARL6IP1, TSLIG2, DAZ4, USP12, MEX3B, CDH2, OR2T33, SC5D, FRK, HS3ST5, HDAC9, EXOC6B, ZNF493, RHOJ, PCMTD2, TMEM65, LAS1L, ZNF333, DPY19L4, MTX3, EID2B, PLPPR4, RAP1B, MAPK10, STOML1, KLB, SNTG1, REEP1, ETS1, COG7, SULF1, TBC1D15, BNIP2, SLC30A5, FCRL5, ZNF217, WDPCP, RBM48, DNAJC12, FNIP2, ETS2, EXOSC3, RC3H1, ZKSCAN8, EXOC5, SOS1, DAPP1, PLAA, SEZ6, TIFA, SCN1A, COL11A1, SLITRK5, EDAR, TBCK, FAM162A, BOLL, PDP1, NCOA6, WDR3, GSK3B, TBX18, NTNG1, PIK3C3, RBM25, OTX1, CYP2C19, HS3ST3A1, ZNF850, DCN, NT5DC1, MAL2, SUGT1, CXCL8, SLC4A10, ZNF571, LSAMP, C11orf58, TMEM182, NPY1R, MON2, ZNF423, CNOT2, ARHGEF7, NWD2, DNAAF4, PTPN5, ANKRD13C, ATP6V1C1, BTN2A2, CDH26, RNF8, RFPL2, TAF1, RBPJ, GREM2, KRT85, HAPLN1, ANOS1, PCDH15, DMRTA1, POP1, CDKL5, YTHDF1, UBA6, EMCN, RBM27, NCOA2, ENPP5, SMAD6, ASCC1, NOVA1, TRAPPC8, CSMD2, WDR72, WNT16, ANXA4, ZNF277, CGRRF1, EIF2AK1, RABGAP1L, BCL2L11, KYNU, LIMA1, SRSF10, SIAH3, GMFB, PTK2, MLLT3, RASGRF2, DNAJC10, ZNF730, HEY2, CPEB3, RIMOC1, HIPK3, AK7, LRRC49, CHN1, ZBTB5, ZNF568, FDXACB1, ABCC9, ZC3H14, RNF215, ZNF550, ME1, SUMF2, MMP10, PELI1, CNR1, ACSL6, RRP15, DCAF4L1, DLG3, MINAR2, ZNF521, KCNU1, TOM1L1, MYOZ3, ADORA3, KDM4C, ZNF81, YAF2, DRP2, ZSCAN25, CNTN3, FAM161A, ARHGAP29, PCDHGA6, SLC68A1, POLK, MSL2, S100Z, TNRC6B, FANCD2, ESM1, NUDT21, YTHDF3, HAL, RANBP6, SLC6A11, GPR155, FCAMR

Column: 12974_2020_1745_MOESM2_ESM.xlsx-hsa-miR-410-3p-Gene_ID
Caption: Additional file 2
Genes (1178): REEP5, TAT, MBD5, CYB5R4, CLK4, VSTM4, RB1CC1, MKNK1, ADAM9, GLS, TMEM65, TRIM4, CAMKMT, SLC35G2, DGKE, SEPSECS, PDE8A, COBLL1, DCAF7, CHEK1, LUZP2, FBXO30, TAPBP, GCNT4, UPRT, TNNI1, SLC39A6, ZNF318, KAT6A, NDST3, PTPN20, ARFIP1, TANK, RORB, TLK1, ZNF649, CNKSR3, ZNF697, AQP9, NAP1L1, STPG2, KNG1, MATCAP2, CRISPLD1, ARL1, HS3ST3B1, ZNF730, LRRTM4, RSF1, SEL1L3, SLC35E3, STX11, TENT5A, KRTAP4-9, SEC23A, SLC15A2, RPE, DACH1, FOXI1, POC1B-GALNT4, NEMP2, ASB7, PNMA2, SYNJ2BP, CEP97, OR10G7, XPOT, COX7C, CARD8, MTDH, GLCE, KIF13A, TM4SF1, HRK, DHX40, ARFGEF3, UGT2B4, MBLAC2, ATP11B, FAM149A, YIPF4, BCAS2, CDK1, POM121, EIF2B5, SNX25, ZFHX3, BMS1, PRKAA1, ACOX3, ARMC10, SPTBN1, FOXJ2, ULK1, LRRC2, STRN, B3GLCT, NWD2, GRIA4, MPZL2, BNIP2, CHD9, SACS, SMAGP, ZBTB44, PSG1, SLC16A14, MOB3B, PAPPA, CCNC, FBXO34, METTL21A, LCP2, SMAD2, NBN, ICE1, ZNF678, ZNG1A, CREBZF, BCLAF1, RREB1, METAP1, CNTLN, ZC3H6, ELP4, ELMOD1, PHF20L1, MED12L, IRAK2, OLFML1, TPD52, HMGA2, OR2AG1, TEAD1, UNC5C, RBM45, ZNF248, PCMTD2, PCDHB16, DOP1B, ABHD13, SHROOM4, RAP2A, MARCKS, ADGRL2, OTULINL, C10orf53, SKAP2, XIAP, OR10A6, BRI3BP, PCBP2, TMEM59, GTF2A1, TANC1, CPNE8, BTG1, HDIP1, CASK, PPP4R2, FTO, NUDT21, CGNL1, AGTR1, WDR5B, DPY19L4, PPIL4, RGS18, MAP1LC3C, KLRD1, IL1RAP, RNF149, ZNF888, ZNF569, SLC8A1, YIPF6, HAUS6, EP400, GNAQ, NSA2, ANAPC10, C21orf91, LMO3, HECTD2, PLS3, SEZ6L, SEC61A2, SEM1, ZNF780A, CARD6, PPP1R3E, IL22RA2, NTRK2, DPYSL2, ZNF420, SEC23IP, MGA, UFSP2, MCFD2, RBM17, PYGO1, EXOSC9, FRG2, FPR2, STIMATE, UTY, TLR8, SOCS5, SIAE, SLC6A2, DISP2, COBL, IL6ST, NRG1, USP46, RAB4A, EPB41L4B, CALHM5, RCAN3, PCMTD1, PCDHGA5, BAZ1B, OR51E2, APCDD1, PHKB, HACD4, CSNK1A1, PDE10A, C9, SLC44A5, KRTAP1-5, ZNF585A, HDGFL3, COL17A1, SV2C, RAB8B, SPPL3, CALN1, XAF1, FHL5, RPGR, JAG1, CTNNA3, FGFR1OP2, ETV1, ALDH3A2, RALA, DNAL1, RAB21, PRDM5, MPHOSPH10, ARID2, OR4F17, HOOK3, RANBP17, FREM3, CFAP97, ADAM28, TCAIM, DLG1, CDH6, HMSD, SLC26A3, SMIM10L1, AKAP12, SEMA4D, RCHY1, ADPGK, NEBL, PBOV1, SOWAHA, ZFAND5, COL5A2, PPFIBP1, TRIM51, NFKBIZ, PTX3, SLK, PMEPA1, ARHGEF25, DTD2, ZNF519, PCDHB2, SFMBT2, NOPCHAP1, ABI2, PRKG2, SH3RF2, GALNT1, CEP89, PWWP3B, CNR1, FCRLA, USP38, SF3A1, UBA6, KLHL8, LMLN, FZD5, FAM76B, SLC35B4, CELF2, PDCD7, POLK, C18orf54, AFF1, FOXF1, MEI4, RNMT, DAZL, ATP8A1, PTPRB, PPIP5K2, GNG12, ANKRD42, SIK2, CXCL12, EXD1, KSR2, CCDC102B, GDAP2, FHIP1A, SYT15, CDADC1, NKD1, EOGT, ARFGEF1, TMCO1, PLCXD2, MTHFD1, TBR1, STC2, KDM7A, SCN2A, VAT1L, TSFM, GUCY1A2, PDLIM5, MAP4K5, IPO11, DCN, SNTB2, AGO3, MSI2, DNAJC10, LARP4, RFK, PHC3, YWHAG, FBXL20, NEXMIF, FAR2, TNPO1, DSEL, DISC1, GFOD1, CRIM1, PRRG4, KRT80, MDH1B, MAGEE1, CDV3, USP13, FGF12, PUS7L, MOSMO, IDE, MCTP1, ZNF772, ZNF823, TMOD2, TRAPPC11, LECT2, ITGB8, STAU2, MAPK8, ZNF431, PALLD, PPP3CA, PCDHB14, S1PR2, KYNU, ZNF627, AKAP5, KIAA1958, FAM13A, FPGT-TNNI3K, LCOR, ZNF583, MBTPS2, KCNMB2, IMPACT, SUPT3H, SVEP1, TAF1, TCF24, SLC25A24, ASAH2, HNRNPU, ZNF14, MED13L, RABGGTB, MEIS2, TSLIG3B, PARP8, IRS2, KCNH1, PDPK1, ADAMTS9, GPR180, CD38, SAMD8, GSK3B, LNX2, TRIM65, MAL2, SFRP4, GVQW3, PRKCA, MANEA, MTMR10, CEP19, WASHC2A, SLC33A1, CHML, RALGAPA1, ETV5, SIM1, GABRP, SNX18, PRXL2C, NHLH2, NPFFR1, POGLUT3, ZNF577, RMI1, PRKAA2, TXNDC16, MAFG, CHPT1, CCER1, PCDHGA11, FBXO3, TMPRSS11D, LEFTY2, LRCH3, PHF3, RFX3, RASGRP1, SMCHD1, FCHO2, BRWD3, GOLGA8N, FMR1, GABRG3, DGKH, PCGF5, TMEM38B, OR2M3, MAN1C1, MAP2, CLTC, DIPK2A, ARHGAP5, PRKAR2B, RPL37, MGAT4C, PCDH19, RO60, ZNF124, DIMT1, NETO1, TM9SF3, MSTN, CYP19A1, RUNDC3B, ATP5MC3, TNFRSF10D, NDFIP2, TSEN34, LRRC8E, SNX31, PARVB, ZNF566, GPALPP1, KCNS2, GPCPD1, CEP57, MACF1, MMD, FER, FAM227A, ST8SIA2, MMP8, CHRNA1, PLEKHG1, SANBR, SCAMP5, PDXDC1, TMEM200C, ACTR10, EPM2AIP1, DOCK9, MYRIP, TMEM71, SLC1A2, TTYH3, TMPRSS11A, TRIM63, INTS14, SLC16A10, PDGFD, PBX3, ZNF880, FMN1, TSPYL5, CACNA1G, LRRC70, CTC1, PLCXD3, CARF, HIVEP2, PSG7, FRAS1, SPRED1, TRMT9B, ATP6V1G1, MATR3, HELB, ZNF2, CPEB3, DGKQ, FRG2C, LRRC55, TMEM181, HNRNPA0, C9orf85, NAPG, CEP290, STMP1, C5orf63, ZBTB5, BAZ2B, MIA3, CPD, NOAZFP, MN1, HDAC8, NFIB, EHHADH, SLC6A6, PIAS2, DACH2, PGM2L1, GPRIN3, TRMT11, RBM12, CMC1, ARMCX4, GTF2H2C, RWDD2A, ZNF384, PTGFRN, IFRD1, WDR26, KBTBD6, LSM8, C3orf70, ZNF24, FAM217B, E2F5, ZBTB26, ZNF608, JAKMIP2, HSD11B1, SMIM14, MTRR, TMEM242, RBMS2, PRG4, SAMSN1, RDH10, SNX2, TMEFF2, GOLM2, MIER1, OR2H2, GAB1, C9orf40, TIGAR, WNT7B, TSHZ2, RABEPK, ALDH6A1, PTBP2, RPS6KA6, TTC39B, RORA, ZNF37A, NIBAN1, MOXD1, TMEM50B, SPDYE3, TRIM23, RNF138, SLC35H1, SNRNP48, PSD3, DENND5B, KRAS, ZBED6, AKR1C2, TNFSF11, BCAR3, SLC24A2, ENDOD1, MAGEB18, CEP57L1, COL3A1, MTMR6, HBS1L, AP1M1, PIGK, CHCHD7, IMPG2, NUP155, TMEM14A, UACA, GABRA2, ABCA1, LSM6, ALG14, SCN9A, OR10Z1, ZBTB34, HAPLN1, YAP1, SCARB2, SNRPD1, SCAI, ZC2HC1C, RNF150, LDHAL6B, OR5H1, EPS8, MOB1B, ARIH1, MTX2, PDE3A, DMAC1, ZNF333, KCNG4, ZNF71, RAB9B, IRF2BP2, INPP4B, NOL9, VPS13C, PHTF2, RNF144B, THUMPD3, CNTN4, SGPP1, NCOA5, LSAMP, RBM8A, GNAI3, STX7, WDR7, EPHA5, FBXO28, FSHB, FAN1, NT5DC3, SPDYE1, SLITRK5, CECR2, TXNL4B, PBRM1, ASCC3, REEP1, ZNF85, PURA, ELF2, ZNF492, PLEKHF2, TMEM170B, LMO7, KCNJ3, TPR, PSMC6, ACADSB, SLCO5A1, EFCAB11, PTK7, KIAA1586, OR5H14, H2BW2, RGS4, UGT1A7, MTAP, CCSER2, ANXA11, CHORDC1, PPM1A, ZNF200, DIXDC1, PTGS2, FAM111A, LAMP2, OR10A2, LANCL3, LNPK, ASB15, LIN7A, EYA3, DR1, CXADR, PCBD2, CCDC186, ARHGAP28, TRIM9, PCDH8, SRSF2, ADAM10, QSER1, EXOC8, TRIM36, SGO1, NDNF, PTPRC, SERPINB2, RHOT1, RPS6KA5, G2E3, TM4SF18, FRG2B, MAP9, ZNF225, GXYLT2, ZNF660, CLEC6A, SCAMP1, PLA2G12B, RBL2, TERB2, STXBP5, NUP160, LASP1NB, FZD3, C22orf39, GFM1, TTC28, VCPIP1, TP53INP1, PRKD1, SYNPO2, SLC19A2, SPRTN, APOL6, ADAT2, HMGB1, PRPF40A, ARK2N, OR4K13, BICC1, SIGLEC11, ANGPT1, TBX22, YWHAQ, SMAD5, ZC3H12C, CYLD, PPP1R12B, SLC36A3, SNX6, ZCCHC10, ZNF879, RPS6KB1, ANKRD12, WASHC2C, PPP2R5E, AGBL1, PLPPR4, TBC1D15, DNM1L, MACIR, MFSD8, OGFRL1, ACP1, H2AZ2, CPSF6, TTC21B, SPATA18, ZNF484, CFAP65, CDH19, CREBL2, SLC35G1, TPMT, HCN1, AQP4, FAM9C, RIMKLB, LRRC59, IL10RB, ARHGAP29, EXOC6, LIN54, CBLB, PAQR3, CEACAM8, ANGPTL3, PCDH9, SEC62, ZNF704, MAPK1IP1L, CXCL14, ZNF570, FGF13, CSDE1, IFT80, MIMS1, ZNF681, CEP128, TMEM86A, ZBTB11, ZNF568, TZMP1, LDLRAD4, MXRA5, PI15, ARRDC4, STXBP4, RAPGEF2, ZNF529, ZNF70, REEP3, ASAP2, MASP1, ZFHX4, SLC47A2, KIAA0408, GRHL3, PRKG1, HDAC2, UFM1, ZBTB41, CPSF2, NCBP2, ACSS3, CEP152, DCDC2, RBM27, SLC26A4, IRS1, MPHOSPH8, SPDYE5, CYP3A7, CDK14, LRRC7, MAPRE2, UBE2N, NTN4, AIRIM, KLHL6, OPA1, ELP2, TPGS2, CBX8, SLC25A36, ENOX1, PCDHA4, SLC4A7, TMEM26, CEP43, TM2D2, TOP2A, CCDC90B, MARCHF5, MYO9A, TSNAX, NRXN3, HSDL1, PRR23B, BLTP3B, TBC1D2, PDSS1, IQGAP1, INMT, MSX2, SLC30A5, ZPLD1, RAB27B, TNFRSF11A, PLPP5, TBC1D2B, SNIP1, COL4A3, KDM4C, RPS24, ILDR2, CCDC80, ABCA10, ALG10B, POM121C, PSMD5, SH3YL1, ZNF274, FKBP5, NALCN, NPHP1, C2CD5, NDST1, KBTBD8, CNEP1R1, LCORL, MEIOC, ATRX, DYNC1I1, PRDM11, RAB18, DTNA, SMARCA2, KCNE3, SUZ12, ATG4A, SLITRK4, SP1, EIF2B3, VEPH1, USP33, HOMER1, PRRC1, LNPEP, COL8A1, ANKRD29, API5, RAB30, FCRL1, FGF2, C18orf32, CHD7, SH3D19, CFLAR, TRIM2, ATP5IF1, UBE2W, EEF1AKMT2, MGP, NRP1, TMEM33, RNF217, TTC33, MSL2, KPNA5, ZNF548, USP53, UBR3, PPEF2, HTR2C, DNM3, GFRA1, SPCS3, DNAJC2, C1GALT1, CALU, KLHL4, XRN1, KPNA1, TSPAN2, TIPARP, CEP76, MBNL3, C3orf80, PHYHIPL, GPATCH2L, TM4SF20, ZNF621, POLR2M, NOM1, PRRX1, RBM25, HSPA4L, LRRC58, SMC5, OR2H1, GFPT1, SECISBP2L, C11orf87, ENPP6, PDE12, TSPAN13, MCAM, UQCRB, INTS6, SERAC1, ATP11C, TTC19, SLC25A16, PLCL1, ZNF830, MYO5A, NF1, RBFOX2, SPDYE16, DCLRE1A, RIGI, IL12A, RMP64, THAP1, MET, CFL2, CACNA2D1, BST1, IWS1, CPEB4, SCN3A, CDH11, TRIP10, RASAL2, PREPL, LPCAT2, SERTM2, ING1, PLCG2, RAI1, ARHGEF38, ZNF813, JADE1, KATNBL1, FRMD3, FOXA1, APELA, RC3H2, FOXP2, KCNJ10, HERC4, SLC16A4, IFT54, HECW1, ZNF81, C18orf63, ZBED4, MFSD1, MYEF2, PNPLA8, TUSC3, PDE4D, TOGARAM2, RECQL, OR4K2, COG6, MTMR1, UMPS, ITPRIPL2, ERC1, CEP135, TCF12, HNRNPA2B1, SLC31A1, CCDC34, MALT1, HLTF, PPM1L, CNTRL, USP15, THRAP3, ASAH2B, ZNF518B, MAPK10, BLZF1, TIA1, RRP15, OPTN, COL4A4, PSME1, TMEM245, AFF2, OR4F5, COPS7B, CTNNBIP1, FHIP2A, HHIP, ATP2A2, HS3ST1, DOK6, CCDC7, NTRK3, FGF7, SLC30A9, LDHA, SLC49A4, CNKSR2, WDR12, FGF9, ATXN3, RTRAF, TDRD6, SLCO1C1, FRRS1L, OR7C1, IFNA21, FBXO48, ANKRD36B, ZEB2, ANKS4B, UCHL5, SULT1B1, SLC26A7, JADE3, TRERF1, TMEM35A, FARP1, APAF1, CD200R1, TUBB3, RPS6KC1, MAP1B, ZBTB20, HAPSTR1, CLCA2, MSR1, ATP6V1C1, PAH, BORA, FLRT2, OLIG3, PPP1R1C, UNC5D, GALNT4, WWC1, HFE, PLXNA2, ZBTB6, SOX5, TMEM106B, CBX4, TSC22D1, MSS51, SLC9A7, SLC30A1, MAML2, SLC25A42, FBXL3, EMCN, ACVR1C, OR5M1, NABP1, ANKRD36C, ARL13B, NCK1, NMNAT1, VCF1, SLC2A13, RIMOC1, PLEKHM3, CCSAP, SLC39A10, EPM2A, PNLIPRP3, NFIA, KANSL2, EBF2, ZNF770, NFE2L2, CACNB4, MMAA, HIKESHI, SRSF11, WSB1, NUDT15, GYG1, TEAD3, RAI14, SAA2, CD247, CNOT6L
